Paper: PMC12365412
Source: Rummagene, which extracts columns of genes from supplementary tables. Genes are given as human symbols even where the study used another organism, and not in the table's order.

Column: db250105.nxml-Table_1-Gene_symbol
Genes (12): BAMBI, SESN3, KATNAL1, CACNA1E, PBX1, TMEM266, FRAS1, IL1R2, MAPT, SHPRH, TAF4B, AGBL4

Column: db250105_supp.pdf-1-Unnamed_4
Genes (11): SLC4A7, TAFA4, SNX30, CHRM3, RTN3, TECRL, ADARB1, SIPA1L2, TMEM192, PARN, COMMD9

Column: db250105_supp.pdf-2-Intergenic
Genes (11): DAB1, SDK1, TEKT1, ADAMTS14, MTERF1, RALGPS1, MYRIP, GRM7, SVIL, MORN5, CHRNA7

Column: db250105_supp.pdf-3-Intergenic
Genes (13): SLC39A11, DCC, FBXO16, BICC1, KANK1, ZRANB3, MRLN, MAML3, MAJIN, CD28, AAK1, FMO4, DNAJC18

Column: db250105_supp.pdf-4-CACNA1E
Genes (8): TNKS, PLXNC1, MTARC2, TTC33, GAPVD1, HTR3C, ZSWIM2, CLEC16A

Column: db250105_supp.pdf-5-ANKS1B
Genes (11): AGBL4, TOM1L1, NMD3, RYR3, PKD2, CDKL1, PID1, IL1R2, BAMBI, TM9SF3, TAF4B

Column: db250105_supp.pdf-6-Intergenic
Genes (16): PBX1, SYNE2, LGALS9B, CLCN3, MEIS2, SLC44A1, KATNAL1, SHPRH, DPP10, PPP1R3A, PTPRO, FRAS1, CARD18, SESN3, DYNC2I1, CDYL

Column: db250105_supp.pdf-7-CTNND2
Genes (5): PHACTR1, DTNA, MAPT, TMEM266, FRMD4A
